Paper: PMC11379568
Source: Rummagene, which extracts columns of genes from supplementary tables. Genes are given as human symbols even where the study used another organism, and not in the table's order.

Column: main.nxml-Table_2-Unnamed_0; main.nxml-Table_15-F
Genes (8): C5 C9 C2 C4A C12orf57 C7 C6 C3
